Source: Rummagene, which extracts columns of genes from supplementary tables. Genes are given as human symbols even where the study used another organism, and not in the table's order.

Genes (5): ACSL3 ACSL4 ACSL5 ACSL6 ACSL1
Column: 1471-2199-7-21.nxml--Gene
Caption: Altogether, we have newly identified or confirmed five different forms of ACSL6 (Table **2**)  Human acyl-CoA synthetase long-chain family member isoformsACSL1ACSL3ACSL4ACSL5ACSL6

Paper: PMC1543647
